Paper: PMC12059313
Gene lists read by software from the paper's tables and supplementary files (Rummagene). Names were converted to human gene symbols, whatever the organism studied; row order is not kept.

Column: research.0673.f1.docx-7-Antibody
Genes (10): HCAR2, FFAR3, CD4, FFAR2, TLR4, MYD88, IDO1, MUC2, TJP1, NLRP3
